Paper: PMC6661990
Gene lists read by software from the paper's tables and supplementary files (Rummagene). Names were converted to human gene symbols, whatever the organism studied; row order is not kept.

Column: ccid-12-533.nxml--Gene
Caption: (Roche Molecular Systems Inc, Pleasanton, CA, USA) on the following genes (primer sequences in **Table 1**)  Primer sequences, ultraviolet study on reconstructed human epidermisIL8IL1AMMP1DCNGPX3HMOX1PTGS2MT1GDEFB4AVEGFARPS28GAPDH
Genes (12): CXCL8, DCN, DEFB4A, GAPDH, GPX3, HMOX1, IL1A, MMP1, MT1G, PTGS2, RPS28, VEGFA
